Paper: PMC10798112
Gene lists read by software from the paper's tables and supplementary files (Rummagene). Names were converted to human gene symbols, whatever the organism studied; row order is not kept.

Column: sj-docx-1-tan-10.1177_17562864231224110.docx-0-Gene
Genes (15): SCN2A, ATP1A3, GCH1, ADCY5, CACNA1A, SLC2A1, PRRT2, SLC1A3, GNAO1, CACNB4, PNKD, TMEM151A, KCNMA1, KCNA1, PACRG
